Paper: PMC6491666
Source: Rummagene, which extracts columns of genes from supplementary tables. Genes are given as human symbols even where the study used another organism, and not in the table's order.

Column: Table_5.XLSX-Antibody_list-Unnamed_1
Caption: Inc. A detailed information about the antibodies used in this study is given in **Supplementary Table 5**  Click here for additional data file
Genes (176): CCR3, CD52, CD33, IGLL1, CXCR3, CCR7, FAS, CD55, SEMA4D, CD59, CD40LG, CD274, ABCG2, ICAM3, FASLG, CD99, IL4R, CD5, ITGA5, TNFRSF10B, CD74, NCAM1, PECAM1, SDC1, IL9R, CD200R1, TREML2, PTPRJ, CD70, VPREB1, ICAM2, IL21R, FCGR1A, ABCB1, ANPEP, CSF2RB, PDCD1, CCR5, PTPRC, ITGAV, TNFRSF25, FCER2, SELL, LILRA5, CXCR4, TNFRSF14, ITGB3, TLR4, ALCAM, CD83, SELPLG, ACKR3, IL15RA, CD93, ICOSLG, FCAMR, CD58, CD63, SIRPG, IL10RA, CRLF2, CX3CR1, BTLA, CD86, THY1, NT5E, CD81, INSR, HLA-G, CD34, FCRL5, TNFRSF9, CD80, TNFRSF13B, TNFRSF8, DPP4, TREM1, IL2RB, IFNLR1, IL18R1, IFNGR1, DLL4, TLR6, CD44, CXCR1, ITGB2, CTLA4, CD46, ATP1B3, CD9, MCAM, TNFRSF13C, IL2RG, CD27, ITGA1, SIGLEC7, DLL1, CR1, ITGA6, CCR6, CD209, CCR10, NRP1, CD226, SLAMF7, CLEC10A, CD40, CD19, CD200, TFRC, CD69, CD2, HLA-E, KLRK1, CD14, ADAM10, TNFSF10, SPN, ITGAE, CSF3R, CD7, IGF1R, FUT4, CD163, SLAMF6, CRTAM, LAMP1, FZD4, CLEC12A, LY9, CD164, CD53, TNFRSF10A, TNFSF13B, CD84, TNFRSF18, PDCD1LG2, KIT, SEMA7A, ALPL, CD82, ENTPD1, MSC, CDH2, CD22, TNFSF4, TNFSF14, IL6R, CD28, CD36, TNFSF11, BST2, TSPAN7, CD38, IL3RA, EGFR, SLAMF1, CD180, CD6, TLR10, IL7R, ICAM1, CD24, FLT3, CR2, TLR2, CD276, CSF1R, TNFRSF10C, CD48, NPC1, MME, CD47, ITGB1, CLEC9A, ERBB2

Column: Table_4.XLSX-Rank_order_of_expression-Unnamed_1
Caption: of unstimulated cells for tonsil B cells obtained from three individuals (Supplementary Figure 4, **Supplementary Table 4**)  Click here for additional data file
Genes (172): IL10RA, ALPL, TLR2, TNFSF10, CR1, TLR10, FCAMR, CD163, IL3RA, CD40LG, CD276, ABCG2, PTPRJ, ITGAE, CD164, TSPAN7, TNFSF11, CCR7, FAS, IL18R1, MCAM, CDH2, CSF1R, EGFR, ITGA5, PDCD1LG2, TNFRSF14, MME, TNFRSF10B, CD38, TNFRSF25, CD44, CD47, SLAMF7, CD40, CD5, CD84, NT5E, ICAM2, IL15RA, FLT3, CXCR1, ITGB2, VPREB1, CX3CR1, CD27, CSF2RB, PDCD1, CD99, IL7R, CD2, THY1, IL2RG, CD52, TLR4, CD82, CD33, NPC1, FUT4, CD81, CSF3R, PECAM1, CD28, CD274, ANPEP, TNFRSF10C, TNFSF13B, TNFRSF8, LY9, CRTAM, CLEC10A, BST2, CD83, CD24, CLEC9A, LILRA5, SPN, CD46, CD226, SDC1, ITGA1, ACKR3, CD70, TNFRSF13C, CLEC12A, TLR6, DLL1, CD14, CD6, CD34, CD93, ICOSLG, ICAM1, ITGB3, TNFSF14, LAMP1, TREM1, SEMA4D, HLA-G, CD9, CR2, TNFRSF9, CD180, CCR6, SELPLG, CD19, TREML2, SIRPG, CD59, NCAM1, CXCR4, TFRC, CD53, HLA-E, KIT, SLAMF1, SIGLEC7, ITGB1, ITGA6, IFNLR1, CD69, IL2RB, CD86, CD58, CD7, CD80, ALCAM, ICAM3, TNFRSF13B, CD48, CD36, CD22, CCR5, TNFSF4, DLL4, INSR, IL9R, SEMA7A, KLRK1, ABCB1, CD63, CD55, ATP1B3, BTLA, TNFRSF10A, IGF1R, ITGAV, FCER2, SELL, CD74, CD209, DPP4, CCR3, IGLL1, ENTPD1, CTLA4, IL4R, CCR10, NRP1, FCGR1A, CRLF2, IFNGR1, IL21R, ADAM10, IL6R, CD200, FASLG, MSC, PTPRC, SLAMF6, TNFRSF18, CD200R1
